Paper: PMC3287883
Source: Rummagene, which extracts columns of genes from supplementary tables. Genes are given as human symbols even where the study used another organism, and not in the table's order.

Column: 1753-6561-5-S9-S46.nxml--Empirical_Bayes_method; 1753-6561-5-S9-S46.nxml--Unnamed_7; 1753-6561-5-S9-S46.pdf-10-Unnamed_0
Caption: classifier, no causal genes tend to be found in the top gene list (Table **5**)  Prediction rule for two classifiers based on one replicateGenesAgeSmokeOR1L6VTI1BDENND1AC9ORF66CECR1MAP3K12SLC20A2ALK
Genes (7): RIPK3, MAP3K12, ADAMTS4, FLT1, BUD13, SUSD2, ATP11A

Column: 1753-6561-5-S9-S46.nxml--Unnamed_4
Caption: classifier, no causal genes tend to be found in the top gene list (Table **5**)  Prediction rule for two classifiers based on one replicateGenesAgeSmokeOR1L6VTI1BDENND1AC9ORF66CECR1MAP3K12SLC20A2ALK
Genes (7): OR1L6, SLC20A2, DENND1A, ADA2, MAP3K12, VTI1B, ALK

Column: 1753-6561-5-S9-S46.nxml--Unnamed_8; 1753-6561-5-S9-S46.pdf-8-Unnamed_0
Caption: classifier, no causal genes tend to be found in the top gene list (Table **5**)  Prediction rule for two classifiers based on one replicateGenesAgeSmokeOR1L6VTI1BDENND1AC9ORF66CECR1MAP3K12SLC20A2ALK
Genes (7): ATP11A, RIPK3, BUD13, FLT1, SUSD2, GPR158, ANAPC5

Column: 1753-6561-5-S9-S46.nxml--Empirical_Bayes_classifier
Caption: classifier, no causal genes tend to be found in the top gene list (Table **5**)  Prediction rule for two classifiers based on one replicateGenesAgeSmokeOR1L6VTI1BDENND1AC9ORF66CECR1MAP3K12SLC20A2ALK
Genes (8): SMTN, ADAM15, PAK5, NFKBIA, FLT1, ADAMTS4, DGKZ, GOLGA1
